Gene lists read by software from the paper's tables and supplementary files (Rummagene). Names were converted to human gene symbols, whatever the organism studied; row order is not kept.

Genes (9): DHCR7 CYP3A4 VDR RXRA CYP2R1 CYP27A1 CYP24A1 DBP CYP27B1
Column: DataSheet1.docx-1-Unnamed_1
Caption: Click here for additional data file

Paper: PMC8804497
